Gene lists read by software from the paper's tables and supplementary files (Rummagene). Names were converted to human gene symbols, whatever the organism studied; row order is not kept.

Genes (10): CRP, CXCL10, CXCL8, CXCL9, GPT, ICAM1, IL10, IL4, MMP1, RBP4
Column: v1.xml-Table_3-Biomarker

Paper: PMC4225180
